Paper: PMC11658815 (part 1 of 2)
Gene lists read by software from the paper's tables and supplementary files (Rummagene). Names were converted to human gene symbols, whatever the organism studied; row order is not kept.

Column: suppl_file_1_bbae665.xlsx-Top_500_TARGET-ENSEMBL; suppl_file_1_bbae665.xlsx-Top_500_TARGET-SYMBOL
Genes (462): TF MAGEA11 KLK4 FAP PEG10 CGREF1 DDIT4L EEF1A2 EFEMP1 CLU NRXN1 POU3F4 ADGRD1 CCNE1 HBA2 FRAS1 SOST SLC7A10 THBS1 TCAP KCNJ12 COL22A1 PTGFR SLC36A2 CAP2 PRELP SEZ6L2 EGLN3 SLITRK6 RBP4 CACNG4 L1CAM CD24 COL2A1 GALNT14 CTAG2 IL11 PCOLCE2 MEST PYGM RIMS4 NHLH2 SCUBE1 CSF1R IL13RA2 QPRT CCKAR CKM TTN SP7 MYO18B OPN3 LRRC15 CDH10 THBS4 SOX8 TMSB15A MYH3 GLB1L2 SMOC1 VIT COL7A1 TNNI1 LDOC1 CA12 FOS RYR1 KDM5D JAKMIP2 ITGB3 CRISPLD1 PTH1R HLA-DRB5 F13A1 TMEM132E ERAP2 SLC8A3 MELTF IGSF10 ENTPD3 MAGEA6 PRL CXCL14 DCSTAMP SEMA3C GALNT17 SCUBE3 BMP7 SLC38A4 CAPN6 CCN5 EPYC AMBN KMO COL25A1 PI15 CDH15 FBN2 CXCL13 BMP5 OGN MSC AHNAK2 IFITM5 C1QA MAGEA12 QPCT ZIC1 MGST1 INSC CDKN1C AMPH RUFY4 TCIRG1 ISLR CBLN2 CMYA5 LGR6 DKK1 MYOD1 MAGEB1 MYBPC2 SLC38A5 C1S MYL1 ANGPT1 NUP210 DMP1 PTGES CXCL10 PLAAT3 MEPE LMO3 FCGR3A LAMC3 NDN HEPH PDPN XIRP2 DPP4 CKB COL11A2 SMPD3 NTNG1 MAGEA4 EIF1AY COL14A1 ASPN C3 NDNF TRDN KCNK17 COXFA4L2 DSG2 DIO2 TDRD9 FOLR1 NOTUM BAMBI SLN MFAP2 TNN MEGF10 CHRNA1 SOD3 BMP8A MAMDC2 CPE FGFR2 MEOX2 NTN1 CXCL9 HGF NRK COL11A1 SLC26A7 ANPEP PRPH DLX4 GSTA1 HOXC12 ECM2 SLC37A2 PDLIM3 MYL11 MAGEA1 CST3 MAGEC2 EFHD1 RARRES2 SCX MMP9 CBLN4 SORCS2 GFRA1 SLC44A5 OSTN DES ILDR2 ID4 TGFBI ANGPTL4 BMP8B CA3 PRSS35 SERPINF1 CCND2 IRS4 COL6A3 NRAP MUC15 TMEM179 HBB COMP NEB SCARA5 DSP FOSB FNDC1 MYO3A KLHL41 ACTC1 MRGPRF ANO5 DIPK1C HSPB8 CDKN2A GABRA3 DLX3 MYBPC1 C1QTNF3 AIM2 GJB2 PDZRN3 ISG15 CCDC8 CPXM2 LAMP5 TAFA5 COL9A3 CCK MXRA5 IGF2BP1 MATN4 ADRA1D SHISA2 FBLN2 COL12A1 CNTN1 MYL2 FMOD ZNF627 ANGPTL2 FBLN1 SFRP2 COL9A1 COL8A2 ALOX5 IBSP TAC3 TENM2 MYH7 PLAGL1 KCNH2 CILP2 ELN MME CYP1B1 S100A1 GNG4 PHOSPHO1 SPANXB1 CD36 WDR72 CTSK MAGEA3 PCDH10 APCDD1L SLC6A15 EPHA5 AEBP1 COL24A1 FAM133A SYT12 TNNC2 GSTM1 ASS1 BPIFB4 PTN MYH14 KCND3 UCHL1 CRYAB ACTN2 TRIM58 TNNT3 AK4 RSAD2 NGEF VSNL1 GPC6 ACAN MAB21L2 GDF10 CDH23 MYH1 ACTG2 THBS2 FAM180A IGFBP5 COL9A2 EPHA3 CXCL12 ALX1 GFPT2 FGFR3 RHBDL2 PHEX TSHR OLFM1 TNNT1 ITK KCNJ3 DCLK1 SSX1 COL8A1 SLC13A5 WIF1 NPTX2 SNORC VGLL3 PRAME PANX3 PTPRZ1 GPRC5A MLC1 RNF212 GREM1 NPW SMOC2 B4GALNT4 VCAM1 DDX3Y PAGE2 ACTA2 SPON2 WNT7B RPS6KA6 MX1 SLPI POSTN APLNR ZFY XPNPEP2 CA2 LY6K TSPYL5 IHH NKD2 SDK2 EGFL6 PLEKHG4B MAGEA10 SP6 PCDHGA12 FLNC HAS2 OMD CD84 MYH2 USP9Y SIGLEC15 CHMP4C SPP1 COL3A1 MYLK4 SFRP4 PAGE2B FIBIN PKP1 IGF2 DPT HHIP TNNC1 RPS4Y1 ALPL ST6GAL2 BARX1 ATP6V0D2 IFI27 PCDHB5 CA9 ACTA1 IGF2BP2 SLC17A9 ITGA11 GLRA3 C1QTNF7 FRZB CYFIP2 LAMA3 C1QTNF1 NTM AOC2 DNAH2 MAGEC1 FXYD6 HRC LSAMP CRISPLD2 LRRN1 TNR HMGA2 CCN4 BASP1 IGFBP2 FGFBP2 MFAP4 GALNT5 SYNPO2 RAC2 DPYSL4 NCAM1 SLITRK5 C1QB STMN3 STYXL2 APBA2 ADAMTS12 KERA CSAG1 FCGBP MMP13 COL10A1 GPC3 UTY APCDD1 SCIN CHAD LOXL1 ROBO2 BMP3 CCL21 TDO2 PAGE5 SPOCK1 TP53 MAGEB2 MB HSPB6 ITGA10 NLGN4Y PEG3 ADAMTS18 KIF1A LPAR3 HAPLN1 FAT3 COCH F5 SPON1 ACP5

Column: suppl_file_3_bbae665.xlsx-TARGET_DE-Upregulated_transcripts
Genes (224): KLK3 OR2V2 CHIA SATB2 MMP20 SNX31 TMCC2 MYRIP PHEX KLK2 BAMBI SLC8A3 RAD21L1 ZDHHC23 CCDC194 TRPM5 CEACAM20 EQTN LPA CFAP251 SYT12 TMEM229A CIMIP2B TTLL8 SLC26A9 CKMT1B LOC124903233 COLEC10 NLRP2B NLRP8 ASPNAT KCNA2 DLX3 DMRT2 CD36 PNLIPRP2 BEND2 GRAMD1B STRC CACNA1E H2AC25 KMO PKHD1L1 SERPINA12 SOST TFAP2D LGR6 PTPRN2 B4GALNT2 SMIM31 OR2W3 MTSS1 ANKS4B SLC16A8 DAPL1 SLC4A8 ILDR2 MTNR1B MYO16 CPNE5 MEPE PLA2G4F LRTM3 PTPRZ1 GRHL2 EFHD1 PANX3 PRDM13 NPAS1 SNTN SLC9C2 MCF2 WDR72 GDPD4 CYP2C19 HCN4 EPCAM RARRES1 MT1A LOXL4 SLC44A5 KLK14 CHST8 CRISP2 ANXA13 DSCAM CORT ITK NCR1 APCDD1 TRIM58 KCNJ3 CDC20B RASGRP2 CYP2A13 PHOSPHO1 SRARP FRMD3 RFX4 CLPSL2 MDGA2 CCDC158 PHOX2A DIO3 TMPRSS7 PROK2 PGBD5 SYNPR GREB1L IGSF11 WNT1 HIGD2B CAPN13 PRDM12 OR2B11 OXCT2 DAO GNG4 FRMD1 TIMD4 RAMP1 CHRM3 HOMER2 MYO3A ANO5 DCAF4L1 DCDC1 PLAAT3 BMP8A MAJIN CHML EPHA10 MUCL3 DMP1 ZIC2 OR8A1 C4BPA RHBDL2 HAVCR1 ZIM3 NRXN1 TRPM1 IFITM5 IBSP GYG2 MYLK4 FEZF2 SP6 PRR15 CHMP4C SCG3 ROBO2 CPLX2 ABCA4 CDH8 SMPD3 KAZALD1 ISM1 TNR PIK3C2G SYT6 H2BC26 SEC14L3 TEX11 PRTG COL22A1 SLC38A11 CPE OR4D1 DGKK DOCK3 FAT3 WIF1 CKMT1A SMOX PGLYRP4 SHISA9 CA3 SLC36A2 KCND2 ADAM7 GARIN3 USP26 DKK1 ABCA3 DLX2 CGREF1 KLK1 TG TBR1 CYFIP2 LRRC9 HCRT GPHA2 CTXN3 C17orf114 DPPA2 PIWIL3 ANGPT1 DMRT3 SLC22A8 CACNB4 OR4K13 NOL4 ERBB4 ZIC5 TAC4 C10orf67 LOC124904304 COL4A4 BMP8B OPN3 ADAM29 MYO6 PIGR RPS6KA6 MOBP GNAT3 WDR64 CYP2C9 TMEM196 CASP5 CLDN11 TMEM35A

Column: suppl_file_3_bbae665.xlsx-TARGET_DE-Downregulated_transcripts
Genes (271): CDH3 PTN XIRP1 FAM180A S100A2 CH25H CNN1 TRABD2B ASPA RNF112 HS3ST3A1 TNNI2 CPA4 GEM GPC3 MYL2 GDF10 CYP24A1 VCAM1 L1CAM ROS1 GJB2 ZNF804A ABTB2 FLRT3 CALB2 ZIC1 FGF5 AEBP1 FOXF2 KLHL4 CHRDL2 ADAM33 ADAMTS16 CDSN PIANP C10orf105 OLFM1 FAM162B ASPN SMOC2 MOXD1 CCIN EPHA4 ASB2 HS3ST3B1 PDZRN4 CDS1 TGFBI FBLN1 FLNC PDZRN3 PMEPA1 COL14A1 CRISPLD1 COL9A1 RSPO2 LRIG1 PDE3A DIRAS3 KCNK10 C5orf46 AMPH TMEFF1 MFAP5 COL6A1 COMP SPTLC3 ECM2 SCG2 KCNS1 GDF5 USH1C FGF7 PKP1 CACNA1G PODN CHI3L2 HTR2A NYAP1 CDC50B LOXL1 MYH3 GREM1 EDIL3 MEGF6 SAMD5 LOC124903827 CHRDL1 PLA2G2A PLXNB3 CD8B HGF SERTM2 BAIAP2L1 PLEKHS1 NTRK1 AIM2 ISLR FAIM2 ST6GAL2 ANGPTL2 KLHL41 THBS4 CCN5 ITPR1 TDO2 FOSL1 CADM3 TTLL7 SSTR1 ACTG2 LIPG P4HA3 TNFRSF18 TRIM9 FMO2 VSTM2L OGN MME SCN2B GALNT15 PAEP DRAXIN MSC C1R RORB CILP2 LGI2 CBLN4 C1QTNF3 ADRA2A MFAP4 INSRR C1QTNF7 ELN FAP SLC10A4 COL6A3 CLEC3A TENM2 APCDD1L XG EGFL6 COL25A1 ZNF521 FMO1 ZP1 OLFML1 EGFR OXTR IRAG1 NTNG2 CDK6 LURAP1L RIMS1 OR6J1 SOX8 NUDT11 SSC5D SDK1 PRDM16 ABCA8 MRGPRF FAM43B ARSJ PTGFR BPIFB4 RGS4 BARX2 BHLHE22 MARCO ACTA1 SERPINB5 BNC2 DDIT4L TOX PHLDB2 JPH4 SEMA3C KRT75 SERTAD4 GFPT2 NKX6-1 COL27A1 MMP7 SFRP4 USP9Y HMCN1 IL20RA SIM2 FOXQ1 IGF2 VGLL3 NTNG1 OSTN CRYM PI15 HAPLN1 MMP28 MKX ISLR2 TAGLN SLC7A8 EN2 BCL11B ZNF469 SYT7 DCAF8L2 LMX1A POSTN CAVIN4 MASP1 RTN4R ARSI RIPK4 MATN4 CYP2J2 LOC102723407 MAN1A1 CA9 KRT16 CCKAR CRISPLD2 NFIX PTHLH WNT16 CHI3L1 CNTN1 IGFBPL1 SEMA5B SIM1 RGS11 KIAA1549L ARHGAP28 LRRTM1 CAV3 DSEL LAMA2 RNASE2 IL6 CAPN6 RSPO3 MMP3 SPON2 IGSF10 CYP27C1 C1S NID2 CILP COL8A2 GAS1 COL6A2 WNT7B LOC102724971 SMOC1 CACNA1C SLC38A4 SFRP2 JCHAIN MN1 BCHE COL16A1 XPNPEP2 HSPA12B ACAN GRIK1 COL3A1 SLC1A7 TACSTD2 SCRG1

Column: suppl_file_3_bbae665.xlsx-TARGET_LPD-1_DE-SYMBOL
Genes (495): KLK1 MCF2 ANGPTL2 CASP5 C5orf46 NTNG2 APCDD1L AMPH MYRIP MOXD1 L1CAM TRIM9 SCN2B MATN4 XG COL6A3 B4GALNT2 KLHL4 LPA CACNA1C CNN1 XPNPEP2 XIRP1 VSTM2L MFAP4 ADAM7 NOL4 HAVCR1 GREB1L OR2B11 MMP3 DCAF4L1 BMP8B VGLL3 PIK3C2G COL8A2 CKMT1A RHBDL2 TNFRSF18 OXTR CAPN13 PLA2G4F OR4K13 ASPN GJB2 CACNA1G CDH8 ACTG2 USP26 ANKS4B PTGFR LOXL4 CHI3L1 KLHL41 KRT16 COL27A1 CKMT1B PANX3 IBSP COL25A1 PDE3A DLX3 CDSN RFX4 FAM162B ADAM33 PIWIL3 WNT16 GNAT3 DSCAM PTN GDPD4 CHRDL2 SMOC2 S100A2 LOC124904304 IGSF10 BEND2 SIM2 COL14A1 KAZALD1 TMPRSS7 SLC8A3 ASPNAT ROBO2 EFHD1 CHMP4C DMRT2 CACNB4 CRISPLD2 RARRES1 SERPINA12 OLFML1 GFPT2 MUCL3 CPA4 COMP KIAA1549L DLX2 LRIG1 GNG4 TMEM229A IL20RA SCG3 TEX11 ADAM29 OSTN SLC10A4 KCND2 BHLHE22 IRAG1 FGF7 ABTB2 EN2 CHST8 LOC124903827 PTPRZ1 PRDM12 ARSJ CYP2J2 MAJIN HAPLN1 FAT3 HS3ST3B1 CILP2 TBR1 ARHGAP28 PLEKHS1 LAMA2 FLRT3 ANO5 NUDT11 PMEPA1 PROK2 ASPA GPHA2 ERBB4 TAGLN OLFM1 ADRA2A PHLDB2 MEPE DGKK MYL2 EPCAM HOMER2 MYO16 AEBP1 DKK1 C4BPA RPS6KA6 SLC38A11 RNF112 SLC26A9 CAV3 WDR64 MN1 ABCA4 GREM1 H2AC25 FRMD1 SMOC1 DSEL EGFL6 ASB2 BAMBI OR2V2 RORB VCAM1 DCAF8L2 SMIM31 SLC16A8 IFITM5 BCHE POSTN SPTLC3 FRMD3 SMOX ZIC5 DDIT4L ABCA8 OR6J1 TAC4 OR8A1 TTLL8 PRDM13 PRDM16 WIF1 SLC9C2 CIMIP2B AIM2 TNR SERTM2 SRARP APCDD1 CORT NRXN1 PLA2G2A DPPA2 OR2W3 SEMA3C BMP8A RIMS1 LIPG CDC50B PNLIPRP2 COL22A1 ZDHHC23 CHIA CYP27C1 CLEC3A H2BC26 CADM3 MOBP ELN KLK2 SMPD3 DIRAS3 CD36 SNTN CD8B SERPINB5 MT1A CCN5 TIMD4 CYP2A13 PLAAT3 PDZRN3 COL16A1 DMP1 GDF10 NLRP2B GEM ST6GAL2 SYT7 HTR2A CA3 FEZF2 ANGPT1 IGFBPL1 SCRG1 CILP COLEC10 CHI3L2 HIGD2B SERTAD4 SFRP2 ADAMTS16 CPE RGS11 HMCN1 CDH3 SDK1 MAN1A1 HSPA12B TENM2 MYO3A CYP2C9 MYH3 BCL11B OR4D1 GRAMD1B INSRR EPHA4 PHOX2A CRYM KCNA2 GRIK1 CLDN11 CRISPLD1 FLNC SOST C17orf114 SYT6 RTN4R GARIN3 USP9Y GRHL2 FAP SSTR1 TGFBI TMEM35A IL6 CLPSL2 SLC36A2 MME CRISP2 CHML PLXNB3 LOC102723407 HCRT EDIL3 CYP24A1 SP6 ITK RSPO3 HS3ST3A1 CH25H LOC124903233 ROS1 NTNG1 MARCO SLC22A8 SLC4A8 TMCC2 TRABD2B ITPR1 DMRT3 HCN4 PKP1 BNC2 C10orf67 ECM2 ZNF804A COL3A1 CPLX2 SSC5D CCDC158 FMO2 LRRTM1 STRC EQTN GAS1 PGBD5 MFAP5 TOX DAO COL9A1 WNT7B SCG2 RASGRP2 PHEX NCR1 PGLYRP4 OPN3 MKX SAMD5 C10orf105 BARX2 SLC1A7 NFIX SLC44A5 RIPK4 CEACAM20 MYO6 KRT75 SNX31 BAIAP2L1 CAPN6 NTRK1 IGF2 LRTM3 ZNF521 C1QTNF3 RNASE2 FAM180A GYG2 TRPM1 FBLN1 FMO1 CDC20B MASP1 NKX6-1 RGS4 CFAP251 COL4A4 PAEP DRAXIN USH1C SIM1 CHRM3 EGFR FGF5 MMP28 MSC KLK14 CALB2 DIO3 LOXL1 C1S ACTA1 DAPL1 ACAN PTPRN2 LMX1A CTXN3 MEGF6 MTNR1B PKHD1L1 DOCK3 ZIM3 MTSS1 SLC7A8 KMO FOSL1 RAD21L1 SOX8 LOC102724971 ZP1 MMP20 C1R CBLN4 LURAP1L KCNJ3 PTHLH ARSI SYNPR SATB2 CDK6 TRIM58 LRRC9 ANXA13 LGR6 MRGPRF ZIC2 SYT12 ISLR2 ZNF469 JPH4 OGN CCDC194 TMEM196 MYLK4 FAIM2 FAM43B PRTG PIANP GDF5 PDZRN4 NYAP1 KCNS1 CHRDL1 CYP2C19 ILDR2 THBS4 DCDC1 CCIN ABCA3 TFAP2D EPHA10 SLC38A4 BPIFB4 MMP7 CCKAR TACSTD2 CNTN1 RAMP1 KLK3 SEC14L3 CYFIP2 PIGR C1QTNF7 SFRP4 CA9 COL6A2 NID2 CPNE5 TG PI15 LGI2 TRPM5 KCNK10 ZIC1 IGSF11 JCHAIN TDO2 NPAS1 CACNA1E TMEFF1 WNT1 TNNI2 PODN WDR72 OXCT2 GALNT15 RSPO2 CAVIN4 P4HA3 MDGA2 HGF GPC3 ISLR PRR15 TTLL7 SHISA9 NLRP8 PHOSPHO1 CGREF1 COL6A1 FOXQ1 FOXF2 CDS1 ISM1 SPON2 SEMA5B

Column: suppl_file_3_bbae665.xlsx-TARGET_LPD-2_DE-SYMBOL
Genes (124): ZDHHC23 GREB1L NLRP8 PTPRZ1 CASP5 MYO16 H2AC25 WIF1 DKK1 LRIG1 ITK CLDN11 PANX3 KCNJ3 KCND2 MYL2 MMP20 SMIM31 ERBB4 ITPR1 BPIFB4 RARRES1 LOXL4 KCNA2 RGS4 C17orf114 USP26 CFAP251 COL4A4 GPHA2 CA9 H2BC26 MOXD1 SERTM2 KLHL41 COLEC10 CACNB4 SCG2 SOX8 KMO GDPD4 SCG3 KRT16 GNAT3 OPN3 RAD21L1 GNG4 PTPRN2 CCIN TAC4 KLHL4 GRIK1 SLC26A9 SCRG1 DIO3 WDR72 PTHLH OR8A1 RNASE2 TG ASPNAT CDC20B OXTR TMEM196 SLC16A8 CIMIP2B KLK3 IGFBPL1 SOST TRIM58 VGLL3 MMP7 FMO1 CAPN13 FGF5 CAVIN4 JPH4 ZNF804A BEND2 MFAP5 THBS4 DLX2 ISM1 NTNG2 TNNI2 ANXA13 RFX4 NLRP2B GALNT15 CHMP4C IGSF11 CDH8 ISLR2 EPCAM ABCA3 CYFIP2 L1CAM BCHE ZIC5 RAMP1 SYT12 KLK2 SLC38A11 CHML CGREF1 DMRT3 COL14A1 LRRC9 TFAP2D ACTA1 HCRT COL9A1 ROS1 PRTG SNTN FEZF2 PGBD5 MTSS1 TNR CHI3L1 BARX2 CPNE5 SYT6 FMO2

Column: suppl_file_3_bbae665.xlsx-TARGET_LPD-3_DE-SYMBOL
Genes (368): BNC2 HCN4 WDR64 GPC3 GDF5 SSC5D MFAP4 CACNA1C CD36 CH25H BHLHE22 ST6GAL2 OR2B11 ZP1 H2AC25 MEPE POSTN FEZF2 HAVCR1 CCIN SP6 SAMD5 C4BPA CYP2C9 MAJIN XPNPEP2 PLA2G4F SLC38A4 TRIM9 GRHL2 TMEM229A SOX8 ZDHHC23 RHBDL2 CILP2 ECM2 ISLR2 SCRG1 NPAS1 AIM2 ADAM29 SMOC1 C10orf67 KLK1 TACSTD2 CHI3L2 PHLDB2 TRPM1 IGSF10 ASPA CIMIP2B BEND2 MYRIP IRAG1 ABCA3 CAPN13 RARRES1 ZIM3 WNT7B CACNB4 FGF5 LGR6 CRISP2 EGFR PHOSPHO1 DLX2 BARX2 P4HA3 OR6J1 LAMA2 PRDM12 DKK1 COLEC10 CACNA1E LOC102724971 SLC36A2 EPHA10 MEGF6 PROK2 SLC9C2 DDIT4L ANXA13 HOMER2 NID2 PRR15 IFITM5 FLNC JCHAIN NOL4 ACTG2 TRPM5 SOST PIWIL3 NUDT11 CORT KLHL41 ILDR2 WNT1 AEBP1 OPN3 PDZRN3 KLK14 GNG4 SEMA3C XIRP1 TMEM196 LOXL1 KLHL4 CPA4 ZNF469 INSRR PLXNB3 LIPG SPON2 SERTAD4 NTNG2 SCG3 TBR1 BMP8A BCL11B STRC ARSJ PTHLH RTN4R COL8A2 MATN4 LURAP1L CA3 FAP CYP2C19 CDC20B SHISA9 SYT7 CTXN3 COL25A1 PI15 CFAP251 COL14A1 PTGFR CHRM3 SLC22A8 DMRT2 MYO6 TMEM35A CYP2A13 USH1C MRGPRF ADAMTS16 COL22A1 SERPINA12 TIMD4 MOXD1 CDH8 COMP ABCA4 FRMD3 KMO FOXF2 PANX3 CRISPLD1 GREM1 KAZALD1 COL6A1 EFHD1 ZIC2 SERPINB5 PHOX2A OXTR NFIX CGREF1 TMCC2 SLC4A8 ANGPT1 SIM1 GFPT2 MMP7 TDO2 FOXQ1 VSTM2L CYP2J2 SCG2 ISLR TAC4 MYH3 MYO16 ROS1 NRXN1 FAM43B NTRK1 C17orf114 PMEPA1 CAV3 ZNF521 APCDD1L FOSL1 PTN CHRDL1 HMCN1 PAEP TAGLN H2BC26 DMP1 BAIAP2L1 IGFBPL1 WDR72 PRTG SATB2 VCAM1 PHEX C1S ADAM33 HGF CASP5 LRIG1 KIAA1549L CAVIN4 APCDD1 OR8A1 SYT12 PLAAT3 DAPL1 PLA2G2A KLK3 ACAN OR4D1 CKMT1B SYNPR CYFIP2 GARIN3 BMP8B CCDC194 SFRP2 CHI3L1 CACNA1G KRT16 IBSP CLDN11 GREB1L FRMD1 SLC16A8 CBLN4 PTPRZ1 BAMBI B4GALNT2 ERBB4 CKMT1A ARSI RASGRP2 IGF2 AMPH KCNK10 GNAT3 RGS4 NLRP8 DMRT3 CHRDL2 MKX GEM PKP1 ISM1 CNN1 MAN1A1 SEMA5B PDE3A LOC102723407 ITK DAO ITPR1 DCDC1 SLC1A7 ANGPTL2 SMPD3 RIPK4 CHST8 MT1A COL9A1 FAT3 MFAP5 KCNJ3 C1QTNF3 FAIM2 RPS6KA6 HCRT GRAMD1B WIF1 HTR2A GALNT15 DLX3 FAM180A DOCK3 DGKK FMO1 MCF2 PRDM16 ELN GJB2 MYL2 SLC38A11 COL6A3 MMP28 PGLYRP4 FMO2 L1CAM ABTB2 ANO5 GDPD4 S100A2 CDS1 OGN C1R OXCT2 TNNI2 LOXL4 CRISPLD2 LOC124904304 XG CEACAM20 CPNE5 ZIC5 SLC44A5 TENM2 NLRP2B SMOX NCR1 MMP20 ROBO2 COL27A1 MYLK4 DSCAM HS3ST3B1 COL6A2 CLPSL2 VGLL3 KLK2 CDH3 MYO3A CA9 MN1 EPHA4 MSC EPCAM MMP3 SLC8A3 CHMP4C PRDM13 SIM2 ANKS4B GAS1 ADAM7 TNR DIRAS3 MDGA2 TGFBI CCDC158 CD8B CDC50B MME KCNS1 CDK6 KCNA2 CPE DRAXIN ACTA1 GYG2 LRRC9 CAPN6 GPHA2 TOX

Column: suppl_file_5_bbae665.xlsx-GREEN_DE-Upregulated
Genes (607): FBXO8 C8orf33 NCAPH2 MMUT SUV39H2 DUS2 NUDC PSMD9 GPAA1 RBSN GRPEL2 SDCCAG8 PPIC TEAD4 IFT54 COG7 GLMN CNIH1 TBCB MTRF1L LMAN2L CDKN2D BMAL2 MED8 NIT2 PAAF1 CCDC159 SYNJ2BP RRAGB DTX4 EOLA2 NDUFC1 RGS16 IFI27 GATC TIMM29 DHRS4 NEXN SLC25A39 APOC1 FIBIN RBP4 TPPP3 ANGPT1 TSPYL4 MRPL24 ZNHIT6 CD2AP ACOT7 GDF11 NDUFAF3 PDE7B CHCHD6 MIS18A SEC22A KIF7 BLOC1S4 MLLT10 CXCL12 NECAP2 ISY1 SHQ1 NRSN2 PELI2 BNIP1 HACL1 GFM2 MRPL54 CDKN2C POLI SMIM10 PYCARD REEP4 LSM1 PLEKHA4 GEMIN2 CLIC1 RLIG1 ETAA1 VCF2 NDUFAF4 ARSK THAP4 CAPZA2 PROCR FOXD1 SPCS2 MAPDA CKAP4 ITGB3BP CLMN OLA1 LANCL2 MYL6B RMND1 TMEM161A CASP6 TANGO6 WDR25 ZNF521 GYG2 PSMB6 SNRNP40 PPIL3 EXOC3L1 CCDC51 SLC39A8 ACAT1 DTD1 SRPX CDCA3 CTU2 TOX2 CFAP298 PPIG GPC6 SDHAF2 ZNF32 CGREF1 NBDY RMDN1 POLR2E ZNF205 CARS2 BCLAF3 BRD7 WDR4 VAMP8 WDR24 ARMCX1 ISYNA1 GNL1 RTL8C EBPL DRAP1 ASF1A MICOS10 CA12 DCP1B WDR45 NPTX2 HSBP1L1 COPS6 OSBPL11 SEPTIN8 HERPUD1 NUP93 SPOCK1 NDUFB1 NSFL1C ANGPTL4 PARG DUSP23 S100A10 NFX1 RCOR2 HABP4 CHLSN NDUFA8 HACL2 FSTL3 CRABP2 STYX GNPNAT1 ZNF518B SKA2 TIMM22 TMEM65 RRS1 SOD3 FASTK PEMT RABL2A PRTFDC1 TAPT1 PHPT1 PLAAT3 HOOK2 USP39 DDX11 RNF5 TRAPPC6A HIBADH ITGB1BP1 PORCN BAG4 TSPAN7 APH1B SENP3 DPY19L1 DDR2 RABL3 RWDD4 UBLCP1 DDIT3 TIPRL PTTG1 SELENOM NKAP RAMP2 SERPINE2 MT2A UQCC4 POLG2 THAP3 POLR1F CHAF1B FIS1 CENPA CROT ADPRM ZBTB41 TRMT2B NDUFA3 KIN TJP1 FZD1 LHFPL6 COA4 SMPD2 SLC35E4 VEGFC TP53INP1 NOTCH4 EBP GALNT5 PRPSAP1 YEATS4 PTPRF PITX1 LAYN ZNF302 NUP42 PGGT1B PIGBOS1 ZNF37A PPCS GZF1 CISD3 UBE2T MNAT1 PPP1R16A SUPV3L1 SDSL UBL4A NCOA7 MELK PUSL1 IFITM5 GPATCH2 SRPK1 ZFTA GXYLT2 PMM1 THEM6 GEMIN6 CNIH4 TAF9 UBE2F PGM1 EVA1A HOXA10 METTL23 PSMF1 MANF ENDOG UBE2K TPST2 SEC14L2 TMEM44 HOXC6 CCPG1 G2E3 RHOD DIAPH2 CCNE1 CISD1 SRM PHTF2 GUK1 KRT18 FAP BORCS8 RFXANK PHAX COX7A1 SLC33A1 ARV1 PLAAT4 KIF20A OSBPL1A DCXR RAC3 HHIPL1 MTMR2 PSMD14 BAD FAM89B LY75 ZFHX3 NEDD8 METTL5 TMEM9 JTB RANBP3L ESM1 NUMBL HMBS HES4 NUDT15 MRPL2 FCF1 FPGT PUM3 TMEM91 THADA C1QA EEF1AKMT1 MTFR1L CCDC124 PITPNB LONRF1 MED11 MPV17L2 DGCR6L SPRYD7 PSMA1 BTD MECR GINM1 TST GALM PCYT2 METTL25B ATRN SPAST NSDHL AVEN DCTPP1 SLC27A3 NUDT2 DDX50 EEFSEC PEX5 VSTM4 ZNF226 C2orf76 SNRPC TBL2 RPL26L1 SIRT6 EFNA5 DISP1 PIK3R3 UQCC2 MIIP PIP4P2 SMIM26 ISOC2 RASIP1 ATP5PO BUD23 RPL22 BCL10 PRMT5 POC1B APOL4 RAB4A UQCC5 LEPR MT1M AKTIP FAM167B SMUG1 PKNOX1 FAM174A PLA2G12A BSDC1 EIF2AK2 CHMP6 PDE12 GPALPP1 TMEM209 MRPS18A RFK DENND2A ABLIM3 LGALSL PPP1R13L INTS12 NMRAL1 COX6A1 PEG10 GSPT2 NDUFB7 SNAPIN SUN1 SHROOM4 BORCS7 DPH7 TMEM41A ASS1 C1GALT1C1 FAM216A PRAF2 SAR1B TMEM69 EEF1AKMT3 UBE2L3 IL18 TMEM208 USP8 DESI2 PYCR3 HOXA11 FGD5 EMCN NME7 DIPK1A PPM1B OXCT1 ORMDL2 CEP68 ADH5 MAK16 PCBD1 NCBP2AS2 APOO PMVK IFI44 CLIC3 BOLA3 ITGA2 HENMT1 PTP4A3 STON1 CUL7 MRPL9 VEGFB KIFBP ZW10 BAIAP2L1 CDCA5 INSIG2 BBS10 RILP DPH2 MACROD1 ITPA SEPSECS PNPLA4 SLC25A4 LDOC1 LRRN3 ADISSP POLD3 MRPL48 POLR3GL PDPN FAM89A BNIP3 NUBPL TEDC1 STEAP1 SLC9A9 RSF1 B3GLCT C18orf21 ACYP1 DEPTOR KATNBL1 GAMT KRCC1 IL17RC KAZALD1 INO80C RPE SOD1 LGI2 SLC9A7 SKA1 PDZD11 RAD51AP1 ZMYM5 FAM50B COL7A1 IQCE PPIH RAB11FIP5 TMED3 ATP5F1D NOP10 USP25 TBC1D19 RIOK1 RAB3GAP2 SFXN4 ALDH1L2 RRBP1 CHPF FBLN7 NUP37 C6orf120 CXCL10 MRTO4 B3GALNT1 CENPW ZDHHC9 CLDN5 EBNA1BP2 TAF10 TLCD3A MVK PARK7 FAR2 AMMECR1 ANLN ECI1 SEMA3C ZDHHC16 METTL21A CYB561 IFI44L LDAH ATP5MF RFNG ING1 FNDC4 C15orf61 CCDC106 CHAMP1 ANO10 ZFAND1 SCRN3 SGO2 FABP5 FNDC10 WIPI1 CEP162 GPX3 CSNK2A2 DCAF12 PAGR1 LPAR6 NPM3 CNOT11 TTC23 GOLM1 BPGM CFAP36 PLXNA2 PRPS2 STAP2 HSD17B10 BCL2L12 UFM1 FGL2 TYW3 NT5C ZNF322 BABAM1 TMA7 ENTPD7 RAMP1 MYNN FER LRP3 NARS2 TP53RK MPND SPCS1 DEGS1 HMGN5 TAMM41 QDPR PRKACB FST MRFAP1L2 GADD45G ADO CENPM PRKCI IFT74 TMED1 SCFD1 LDB2 COL8A2 RTL8A YIPF2 PTRHD1 TOR2A MTRFR ACTR5 HDAC9 NUBP1 NTN4 DSCC1 DPT HINT3 ISCA2 IMP4 UBE2C FKBP14 F3 SMIM30 NSMCE1 ABCF2

Column: suppl_file_5_bbae665.xlsx-GREEN_DE-Downregulated
Genes (690): IGFL2 EVX1 ZSWIM3 ATP1B2 P2RX5 PRDM8 PIP5K1B KRT80 A2ML1 CATSPER2 PAN3 PDCD6 SLCO4A1 ZNF540 ASAH2B ZNF541 SMCR8 WDR81 GABRG3 CAMK4 LRRC36 AIRE CACNA1A CACNA1B REM1 UBE3D RPUSD3 ADAM32 ABCC11 SLITRK3 EIF2D KLHL29 CSMD3 H3C14 PIGM XKR5 ADPRS EPOP CTC1 KLHL25 GGN EGR2 SMC1B NRXN3 CREG2 SLC3A2 PRDM11 RALGPS1 UBAP1L CCL3L1 NBPF9 DMRTC2 SVIL LCOR ADCY7 VSIG10 GNAO1 IQANK1 ZPLD1 TNFSF14 NANOG LOC105379199 SETD1B BSN NUTM2E FAS PCDH19 CUX2 COL17A1 ATP6V0A2 HEXIM1 GCLC SPTBN5 IFT122 ABTB3 AFG2A ZNF443 IDO2 KCNQ3 XIAP SLITRK5 ARPP21 SPDYE15 BPI PLEKHH1 RYR3 MYT1L TGFBR3L GOLGA6L9 CHRM3 TP73 PPP6R3 IGFBPL1 DNMBP TBC1D3E SAXO1 CCDC57 AMPD3 TRDMT1 STAM2 COLGALT2 COL19A1 ABCA12 MASP1 NPIPB13 PCSK4 TLR6 ILDR2 KIF1A IL9R AASS FAM184A TDP2 OPCML HHAT CSTPP1 GPRASP1 SDK1 RAB27A TOGARAM1 LMTK2 ZNF782 FMN1 MINDY4 LPIN1 KIF9 FANCG RREB1 NEDD4L DAB1 TTN ZNF654 GABBR1 M1AP SPATA31H1 PLPP2 H3C1 EPHX3 RAP1GAP2 FBN3 TTLL9 SCARF1 ITGB8 HPCAL4 ORM1 TKFC H3C8 AKAP17A EPHB1 ZC3HAV1 MMP25 RYR1 SERPINB7 USP17L15 LOC112267968 C8orf48 METTL8 TTLL4 IL31RA PADI4 SCN4A CDK5R2 POU2F2 CHD2 DRC3 ABCA4 SEMA5B CD244 DGKG SERPINB2 NDST3 RASGRP1 ZNF331 PGBD4 TIAM2 DMRTA2 LINGO3 TNPO1 GFAP SSC4D GRM7 CRKL NKAIN3 PFAS CDX1 RASGRF1 POLR2J3 MCF2L2 ATP1A2 MUC4 PACSIN1 FANCL ELOVL6 CDHR3 STIL ZNF264 C4orf54 PDE10A ZNF829 RNF111 NAF1 TNFRSF25 DMRTC1 GVQW3 SRCIN1 ABCG2 ASIC4 RFFL USH2A TRMT11 C10orf90 SPG11 CORO2A LRRC7 MYO7B ADGRE1 SH3TC2 CLEC18B CDK5R1 H3C7 ARMC3 DCDC1 SOX6 DRC4 OTX1 DNAJC12 CFAP54 PRDM5 SPDYE13 TRPV6 NECAB2 ZC3H4 STRC GRIN3A SLC68A1 ADAMTSL3 SPDYE18 DSCAM NEK3 PRRC2B CFAP74 AP5B1 TBC1D3L NBEA CILP SETD6 CFAP46 PPP2R2B POTEI NPIPB12 MYH16 MCF2 CRACD ZNF843 BICD1 CCDC30 LDLRAD2 MYEF2 MARK1 EGR3 UBE4A ALDH1A3 MAP3K9 DNAH3 NPC1 HYPK KNDC1 PTGER3 CATSPERG HAVCR1 EXPH5 SHISAL2A TRMT44 CSF2 GOLGA6A TMEM38B TTC24 TTLL3 KALRN MSH6 SLC22A11 SEPTIN3 WDR93 SLC52A1 PPIF RAB40A GCSAML ZSCAN5A CARMIL3 CNNM2 PCLO SLF2 PARD6B SRRM5 KAZN OBSCN RUNDC3A GOLGA8S ZBTB3 STAG3 RBFOX1 DOCK3 NBPF1 DNAH10 IMPA1 SH2D5 LDB3 USP38 TF KCNH3 NOTCH1 ZNF850 H4C12 STYK1 NLRP2 LOC400499 KMT5B C16orf54 MICAL3 CLEC9A RELN C1orf87 MRTFB TEX10 ZNF658 PHACTR1 SYCP3 TRPM3 UBR2 PRDM15 OTOG INSYN2A CXCL2 BSCL2 DPP6 SLC6A4 SLC9A2 ZNF283 AP3M2 GPR63 HSPA2 NEB PPP1R3F ABCC6 ADRB2 WNT5A FGR ANKFN1 HBM CDKL5 CCL3L3 CELSR3 CNTN2 ARHGEF5 RGPD6 CCDC17 PLEKHA6 POLR2J2 KCNS1 PKHD1 KREMEN2 H4C14 CSGALNACT2 MROH5 SEZ6L DNAH6 GJB6 ACTMAP TRIM72 MUC6 BBS1 AGBL1 NEURL1 TDRD9 TSPEAR THEMIS FAM90A12 OTUD7A DONSON PRG4 ZNF3 H4C11 DNHD1 KEL RASA1 BCL11B AGBL3 OR3A2 MED9 RHCG CYP2D6 MYOZ3 SIGLEC5 CORIN BRPF1 RASAL1 ARK2C CSF1 ERFL SLC6A13 SLC38A9 TPO DCUN1D1 CCL24 SLC6A7 CECR2 TAPBP GOLGA8R GRAMD1A ATP13A3 TLL2 MED12L CPA2 CACNG5 NIPAL4 LBHD1 KANTR PUM1 CSMD2 LOC124907523 POM121 FHDC1 AMY2B TBX21 TRIM23 GNG8 DCAF4L1 SYT6 H3C6 CCDC180 MBOAT1 PIM1 ABCC2 PDZD7 ZC3H12C ANKRD66 ZDHHC11 IRGQ MUC16 PPP1R3E STYXL2 SLX4 CENPI DYRK3 FRMPD2 BLTP3A PADI2 FGF10 ZNF727 FAM124A ZNF724 ZIK1 DNAJC5B CRTC2 KMT2C ACSS2 LOC124906401 MYO1H GOLGA8J KCNK10 ENAM AMER1 ZNF19 CNTNAP5 SLC6A20 ABCB1 DLGAP1 IQCN ZFHX2 VWA3A OSBPL6 ZNF586 SLC5A10 EIF2AK3 RGPD5 PFKFB3 RNF214 ZBTB37 TMTC1 TRIM49D1 LPAR4 ST18 LRRC63 SLC45A2 CAMSAP3 RAB11FIP1 AGO2 RPH3A PKD1L2 SEC61A2 NBR1 ZNF839 SHANK3 KIRREL3 DIP2B EPPK1 MYO18B GABRA1 UHRF2 RP1 SYT8 ZNF396 ADORA1 FAM149B1 NAA16 DHX35 FSIP2 COL9A1 AIFM3 SHC3 KLK2 DUSP2 CLSTN2 SLC12A6 HES7 SAMD15 KDM7A GARNL3 IL1B ACSL6 SAMD14 MYH7B DNER MYO15A PKD1L3 PRKAG3 CXCL3 FXYD2 ABCC8 NFAT5 TBC1D3K COX10 CRYGC WT1 CLVS2 PHF19 AMIGO1 TET3 IL23R ATP12A MYH11 SIX3 CDH8 TSGA10 CXCL8 DOT1L GIMAP2 RASSF3 LASP1NB COL25A1 ZCCHC2 RAPGEF1 GALNT8 IL19 ZNF891 KDM2A PPM1D SYCP2L PIM3 CD5 SETD5 GALNT17 GOLGA6B MYH13 CLN5 TRPM6 SPDYE14 NRCAM FOXD2 FREM2 LRCH4 SLC24A3 MSTN MYO3B CDHR2 BEND4 GRIN2A B3GAT1 TPSD1 GGA3 FAT2 SMARCE1 SMG6 ATG16L1 ALKBH6 SYNGR3 AMZ1 UTS2R GNAT2 SYT2 COPS7B IL11 SIPA1L3 PRR33 MUC2 EFCAB13 CLEC2D DAPP1 GRIN2B FAM131B PTGDR IP6K3 TBC1D3 ANK1 KIAA0319 LNP1 NLGN3 KCTD16 MZT1 SSUH2 ADARB2 LOC102724652 LOXHD1 NOL4L SPATA17 ODAD4 SPEN CLCF1 SLC2A14 GARIN1B PLEKHA1 RAB6B USP3 SEMA4F H3C15 BICD2 PPARGC1B NUP98 SPATA13 PRKN MAPT LRRC4C KLRG1 SLC15A1 PRKAG2 OR2C3 RAB44 ZNF736 PSMG2 DEPDC4 ULK4 DNAH12 WDR97 IL17RD PTPRT SCART1 SLC30A1 ARPC1B CAPN11 ANO7 IL1RN SOX8 TSLIG3A ZMIZ1 LRRC37A3 CREBBP CDC6 CACNA1D MPO TNFSF15 FSCN2 SLC17A3 FREM1 AGO3 TXNRD1 PTPRJ IL12A POLA1 LRP2 DNAH14 ZNF222 AFG1L IKZF2 MRPS5 LRRC4 LARGE2 RGS8 FRK TFRC ZC3H12A TTYH1 ZNF382 MUC5AC SH3RF2 SULT1A4 TBC1D3D FBXW10B ZNF285 SGK1 ASTN2
